Source: Rummagene, which extracts columns of genes from supplementary tables. Genes are given as human symbols even where the study used another organism, and not in the table's order.

Genes (8): CD86, MRC1, CD68, CXCL2, SGMS2, CD19, NCAM1, NR4A3
Column: 12967_2025_7040_MOESM1_ESM.docx-1-Antibodies_for_Immunofluorescence

Paper: PMC12763894
